Gene lists read by software from the paper's tables and supplementary files (Rummagene). Names were converted to human gene symbols, whatever the organism studied; row order is not kept.

Genes (126): ACSL1 AQP9 BANK1 BCL2A1 C1QA CARD16 CARMIL2 CCR1 CD180 CD19 CD22 CD5 CEBPB CEBPD CELSR1 CGAS CHMP7 CLEC4E COL1A1 COX6B2 CPD CRTAC1 CST7 CUBN CXCL16 CXCR3 DBNDD1 DDIT4 DHRS7 DTHD1 DUSP1 DYNLT1 EPAS1 ERN1 ERVH48-1 ETS2 F2RL1 FAM110C FCER1G FCGR2A FKBP5 FOSL2 FPR1 FPR2 GALC GNG7 GNLY GPR65 GRAP H3-3B HIP1R IDO1 IFITM2 IFNGR1 IGF2R IL18R1 IL18RAP IL1R2 IRF2BPL IVNS1ABP JADE1 LIPN LITAF LRG1 MGAM MXD1 MXRA7 MYH7B MYO18A NAMPT NFKBIA NOG OSM PALLD PDGFD PHC2 PIK3C2B PKNOX1 PLAAT3 PLD6 PLK3 PNPLA7 PPFIA4 PPT1 PRDM1 PRKAR1A PTGIS PTPN12 PTPRS RAB20 RAB8B RNF149 RNFT2 SCN3A SEMA6B SH3PXD2B SIAH3 SIGLEC7 SIPA1L2 SLA SLC25A23 SLC29A2 SLC35H1 SLC45A3 SOCS3 SOX12 SPON1 SPTBN1 STOX2 STRBP SULF1 SUSD6 SYTL3 THBD THEMIS2 TIMP1 TLR8 TNFRSF1A TRAF4 TRIB1 TSC22D3 TXNIP USB1 ZC3H12D ZDHHC20 ZMYND15
Column: APA-115-393-s003.xlsx-Data-ensembl_gene_id

Genes (127): ACSL1 AQP9 BANK1 BCL2A1 C1QA CARD16 CARMIL2 CCR1 CD180 CD19 CD22 CD5 CEBPB CEBPD CELSR1 CGAS CHMP7 CLEC4E COL1A1 COX6B2 CPD CRTAC1 CST7 CUBN CXCL16 CXCR3 DBNDD1 DDIT4 DHRS7 DTHD1 DUSP1 DYNLT1 EPAS1 ERN1 ERVH48-1 ETS2 F2RL1 FAM110C FCER1G FCGR2A FKBP5 FOSL2 FPR1 FPR2 GALC GNG7 GNLY GPR65 GRAP H3-3B HIP1R IDO1 IFITM2 IFNGR1 IGF2R IL18R1 IL18RAP IL1R2 IRF2BPL IVNS1ABP JADE1 LIPN LITAF LRG1 MGAM MXD1 MXRA7 MYH7B MYO18A NAMPT NCOR2 NFKBIA NOG OSM PALLD PDGFD PHC2 PIK3C2B PKNOX1 PLAAT3 PLD6 PLK3 PNPLA7 PPFIA4 PPT1 PRDM1 PRKAR1A PTGIS PTPN12 PTPRS RAB20 RAB8B RNF149 RNFT2 SCN3A SEMA6B SH3PXD2B SIAH3 SIGLEC7 SIPA1L2 SLA SLC25A23 SLC29A2 SLC35H1 SLC45A3 SOCS3 SOX12 SPON1 SPTBN1 STOX2 STRBP SULF1 SUSD6 SYTL3 THBD THEMIS2 TIMP1 TLR8 TNFRSF1A TRAF4 TRIB1 TSC22D3 TXNIP USB1 ZC3H12D ZDHHC20 ZMYND15
Column: APA-115-393-s003.xlsx-Data-external_gene_name

Genes (20): CARD16 CCR1 CEBPB F2RL1 FOSL2 FPR1 FPR2 IDO1 IL18R1 IL18RAP IL1R2 NFKBIA OSM PTGIS SOCS3 THEMIS2 TIMP1 TLR8 TNFRSF1A TXNIP
Column: APA-115-393-s001.pdf-0-Inflammatory

Genes (16): CCR1 CST7 CXCL16 FCER1G FOSL2 FPR2 GNLY IFNGR1 IL18RAP IL1R2 LITAF NFKBIA OSM PRDM1 RAB20 SOCS3
Column: APA-115-393-s001.pdf-0-Unnamed_1

Genes (23): ACSL1 CGAS CXCL16 DUSP1 DYNLT1 ERN1 FAM110C FCER1G GPR65 IFITM2 IFNGR1 IL18RAP IL1R2 JADE1 LITAF NAMPT PTGIS RAB8B SEMA6B SIPA1L2 SLA TIMP1 TNFRSF1A
Column: APA-115-393-s001.pdf-0-Unnamed_2

Genes (13): BCL2A1 CCR1 EPAS1 FPR1 FPR2 IGF2R IVNS1ABP OSM PDGFD PLK3 PTPN12 SOCS3 SULF1
Column: APA-115-393-s001.pdf-0-Unnamed_3

Genes (20): C1QA CEBPB CGAS CLEC4E CST7 F2RL1 FCER1G FOSL2 FPR2 IDO1 IFNGR1 IL18R1 IL18RAP PKNOX1 PRDM1 PRKAR1A SOCS3 THBD THEMIS2 TIMP1
Column: APA-115-393-s001.pdf-0-Unnamed_4

Paper: PMC12794786
